Paper: PMC6022248
Gene lists read by software from the paper's tables and supplementary files (Rummagene). Names were converted to human gene symbols, whatever the organism studied; row order is not kept.

Column: zjev-7-1490145.nxml--Gene_names
Caption: MHC components, confirming that proteinase K treatment improves identification of proteins enriched in EVs (**Table 2**)  20 most abundant proteins in a proteinase K-treated SEC EV enrichment from human RA SF as analysed by mass spectrometryCD63FERUBBOSBPL2FGBIGHMHLA-DRB1C9HLA-DRAIGLV3-25FTLPLP2PPIABIDS100A9C8AARHGDIBRAP1BACTBHLA-B
Genes (18): ACTB, ARHGDIB, BID, C8A, C9, CD63, FER, FGB, FTL, HLA-B, HLA-DRA, HLA-DRB1, OSBPL2, PLP2, PPIA, RAP1B, S100A9, UBB
